Paper: PMC12485488
Source: Rummagene, which extracts columns of genes from supplementary tables. Genes are given as human symbols even where the study used another organism, and not in the table's order.

Column: d-81-00527-sup1.xlsx-Sheet1-csym_deposited
Genes (14): PLAC8, C4A, DIO2, MAB21L3, C9, C6, C7, C12orf57, USE1, C2, ACKR2, C3, C5, SUPT20H

Column: d-81-00527-sup1.xlsx-Sheet1-csym_validated
Genes (11): C6, C9, CD2, C2, CD4, C4A, CD6, C5, C12orf57, C7, C3
